Paper: PMC4287879
Gene lists read by software from the paper's tables and supplementary files (Rummagene). Names were converted to human gene symbols, whatever the organism studied; row order is not kept.

Column: mmc1.docx-0-Table_S1_Selected_loci_associated_with_age-related_diseases_from_the_GWAS_database_5
Caption: Table S1. Selected loci associated with age-related diseases from the GWAS database. Table S4. Primers used for multiplex polymerase chain reaction (PCR) and SNP analyses
Genes (14): ARID5B, BCAP29, CD58, CETP, CLPTM1L, CNNM2, GALNT2, HYKK, IGSF5, MSRA, OSBPL10, SHROOM3, WFS1, ZFHX3
